Gene lists read by software from the paper's tables and supplementary files (Rummagene). Names were converted to human gene symbols, whatever the organism studied; row order is not kept.

Genes (62): ADCY9, ADGRA1, APBA1, ARHGEF17, ARMC7, BAIAP2, BRF1, CNPY1, CNTNAP5, COMMD7, CSMD3, CTSH, CWF19L1, DOCK1, E4F1, EEFSEC, FAAP100, FOXN4, GLB1L2, GLDN, GPR37L1, GRIP2, GSPT1, HIP1R, HSPG2, IGDCC3, IKZF4, KCNQ1, KYAT1, LRRC49, LRRFIP1, LUZP2, MSLN, NALCN, NEK1, NEU4, NFIC, NPHP4, NRF1, PDZRN3, PIK3R2, PITX2, PRKAR1B, PTCHD4, PTGIS, PTPRN2, RCN1, RTEL1, RXRA, SFRP1, SH3BP4, SLC9A3, SLCO2A1, SLCO2B1, SORCS2, TAX1BP1, TGFB1, TLL2, TLR6, TOLLIP, TXNDC5, WNT7A
Column: deac213_supplementary_table_siii.xlsx-1_DiffVar_iEVORA-Unnamed_1
Caption: sites. Additionally, two of the sites were within imprinted genes, namely KCNQ1 and APBA1 (**Supplementary Table SIII, sheet 1**)  Click here for additional data file

Paper: PMC9627755
